Source: Rummagene, which extracts columns of genes from supplementary tables. Genes are given as human symbols even where the study used another organism, and not in the table's order.

Genes (71): AFAP1L1, AHNAK, ANKRD6, ARRB1, ATG16L1, ATG9A, BCL6B, BORCS6, CACNB3, CAPN1, CCND2, CCNO, CDK5RAP2, CISH, CMTM7, CNKSR3, COL26A1, COL27A1, DIMT1, DOP1B, DSP, EPHB4, EPS8L1, F2R, FAM228A, FIGLA, FOXJ2, GNE, GREB1, HERPUD1, IMPDH1, ISL2, KCNQ4, KIF19, KLHL21, LDHA, MAP1A, MAST1, MPP2, MYO5C, MYRF, NCCRP1, NOS1, NPM2, NR4A2, OTX1, PDLIM2, PFKFB3, PLD2, PPM1M, PPP1R9B, PRKCG, RABEP2, RGS10, S100A16, SERTAD1, SLC29A4, SPHK1, SYK, TERT, TFEB, TGIF1, TMEM247, TMEM92, UBE2E1, UBTD1, ULK2, WNT10B, WNT11, ZNF655, ZNF705A
Column: peerj-11-15520-s010.xlsx-Sheet1-Pig_gene_symbol
Caption: also showed preferential paternal expression during human early embryo development (Leng et al., 2019) (**Table S7**)  List of the genes mapping less than 500 bp from a MN peak harbouring a predicted Znf263 binding motif for which the human ortholog have paternal preferential expression in early embryo.The list of human orthologous genes showing paternal preferential expression in human early embryos was obtained from the article “Single-Cell Transcriptome Analysis of Uniparental Embryos Reveals Parent-of-Origin Effects on Human Preimplantation Development” (Cell Stem Cell 2019, 25:697–712).Cells in clear green correspond to data from the parent-of-origin RNA expression in human embryo (genes with paternal preferential expression at the 8-cell and morula states embryo). Cells in clear grey indicate data from our study on genes mapping less than 500 bp away from MN peaks with a predicted Znf263 binding motif  Click here for additional data file

Genes (76): AFAP1L1, AHNAK, ANKRD6, ARRB1, ATG16L1, ATG9A, BCL6B, BORCS6, CACNB3, CAPN1, CCND2, CCNO, CDK5RAP2, CISH, CMTM7, CNKSR3, COL26A1, COL27A1, DIMT1, DNAAF3, DOP1B, DSP, EPHB4, EPS8L1, F2R, FAM228A, FIGLA, FOXJ2, GNE, GREB1, HERPUD1, HLA-C, HLA-DRB1, HLA-F, IMPDH1, ISL2, KCNQ4, KHDC3L, KIF19, KLHL21, LDHA, MAP1A, MAST1, MPP2, MYO5C, MYRF, NCCRP1, NOS1, NPM2, NR4A2, OTX1, PDLIM2, PFKFB3, PLD2, PPM1M, PPP1R9B, PRKCG, RABEP2, RGS10, S100A16, SERTAD1, SLC29A4, SPHK1, SYK, TERT, TFEB, TGIF1, TMEM37, TMEM92, UBE2E1, UBTD1, ULK2, WNT10B, WNT11, ZNF655, ZNF705A
Column: peerj-11-15520-s010.xlsx-Sheet1-Human_gene_Ensembl_ID_of_ortholog

Genes (82): AFAP1L1, AHNAK, ANKRD6, ARRB1, ATG16L1, ATG9A, BCL6B, BORCS6, CACNB3, CAPN1, CCND2, CCNO, CDK5RAP2, CISH, CMTM7, CNKSR3, COL26A1, COL27A1, DIMT1, DNAAF3, DOP1B, DSP, EPHB4, EPS8L1, F2R, FAM228A, FIGLA, FOXJ2, GNE, GREB1, HERPUD1, HLA-C, HLA-DRB1, HLA-F, IMPDH1, ISL2, KCNQ4, KHDC3L, KIF19, KLHL21, LDHA, MAP1A, MAST1, MPP2, MYO5C, MYRF, NCCRP1, NOS1, NPM2, NR4A2, OTX1, PDLIM2, PFKFB3, PLD2, PPM1M, PPP1R9B, PRKCG, RABEP2, RGS10, S100A16, SERTAD1, SLC29A4, SPHK1, SSU72L1, SSU72L2, SSU72L3, SSU72L4, SSU72L5, SYK, TERT, TFEB, TGIF1, TMEM247, TMEM37, TMEM92, UBE2E1, UBTD1, ULK2, WNT10B, WNT11, ZNF655, ZNF705A
Column: peerj-11-15520-s010.xlsx-Sheet1-Human_gene_symbol

Paper: PMC10290446
